Paper: PMC10999522
Source: Rummagene, which extracts columns of genes from supplementary tables. Genes are given as human symbols even where the study used another organism, and not in the table's order.

Column: je-34-228.nxml-Table_2-Unnamed_5
Genes (5): CHMP1A DPEP1 MTHFR NOX4 FUT2
